Source: Rummagene, which extracts columns of genes from supplementary tables. Genes are given as human symbols even where the study used another organism, and not in the table's order.

Genes (1681): LY86, CD80, FCGR3A, MAL2, PAPLN, CBLN3, TRIM15, AGR3, LIPE, CCDC39, KLF5, EPHA2, NKX6-2, SLAMF8, ACSM3, BMF, P2RX2, TXK, POU2AF1, DENND1C, FABP1, CD22, ADRA1A, SPDYE4, CD3D, CYP2C9, LRRC25, ETV4, FHDC1, SCGB3A1, KLK11, FAM78A, FGL2, UGT1A1, CLEC2D, ENTPD8, NME8, SLC11A1, BACH2, MROH6, FSIP2, ZMAT1, ADRB2, OR5K2, CKS2, GIMAP6, CXCR6, EPHA4, OMP, DNAJA4, SIGLEC1, MUC13, TASL, H2AC25, RASSF2, SULT1C3, CRYAB, C1QTNF9B, ITGA2B, SMAP2, PSAPL1, TREML2, SLC5A1, FAM153A, PVALB, ITGAX, NOX1, VSTM2L, ESPN, SHH, LRRC55, ARHGAP32, FAM178B, IHH, CD6, PLAAT3, SIGLEC10, CCDC178, STEAP1, GPR141, PLAAT2, H2BC26, FABP4, HTRA4, C9orf50, CNR2, CD200R1, KRT19, IL1R2, S1PR5, IL18RAP, TRPM4, PTGES, LGALS4, MNDA, PDCD1, LRP11, GSTT2B, CLEC4F, ETS1, DNAJC5B, NCF2, NUP210, CD2, PLS1, ANKLE1, MICAL1, TTC16, MUC5AC, ESPNL, SIGLEC8, PNLDC1, CDHR5, KRT15, CARMIL2, LY6D, SP110, CSF3R, KCNA3, ERN2, APOC2, SYN3, SIGLEC7, JAML, SERPINA3, WDFY4, NEURL3, NTSR1, SLC27A2, NKX2-5, SCNN1G, SPTSSB, NEU4, PPP2R2C, NOX5, HOXA5, PCDHB9, C5orf58, GMFG, PILRA, ADGRE2, CD101, ALKAL1, SPACA4, ITIH5, FHOD1, PLIN2, SNTN, KLRC3, GREB1L, FKBP4, CD247, ACSM5, RAB25, SLC44A4, SEC31B, TOX3, A2ML1, CALML4, APLNR, ABCD2, MYBPC2, C10orf90, PTX4, AIPL1, EPHB3, CAMK1D, FXYD3, SAMSN1, PKP3, CCDC180, S100A16, MYBPH, EVPL, IRF6, SOSTDC1, ZNF676, SP5, RETN, KCNN4, SPP1, VWA3B, CFP, RNF43, DSC3, SH2D1A, PIK3R5, FOXH1, TRIP13, DOCK10, TRH, CCM2L, P2RY13, MYH8, GZMH, ADHFE1, RASGRP4, GOLM1, HIF3A, CD27, PGAP4, TM4SF19, TRAF1, KCNJ10, RASAL1, MTMR11, PCOLCE2, HOXA3, ZP3, TLCD1, TIPE2, UBE2S, SLC2A6, TTN, CD69, ANLN, TRPV2, BLNK, SLC37A2, CDK5R1, CD68, ATG16L2, CCL3L1, TBATA, SLC16A6, SRMS, TNMD, GRIFIN, NCF4, PDE6B, TUBB4A, GJB5, PRR15L, TSPAN8, KLRF1, GGTLC1, EVX1, MST1R, FCRL3, KRT12, TMEM151A, EREG, CFTR, TMEM255A, TNFSF8, FLT3, NMUR2, ACOT11, LILRB1, F5, HSPB8, FLRT2, RALGPS2, PTPRC, RHBDL2, ZNF80, ASPH, IL7R, CACNG3, LAPTM5, SSTR1, SCARF1, AJAP1, VILL, SHISA8, HEPACAM, LRRN4, SSTR5, TIGIT, TUFT1, ITGB7, CMKLR1, RNF223, TFEC, TMPRSS4, H3-5, ATP8B4, HAPLN1, SNAI3, PLIN1, TBX21, AHSG, ESRP1, TYROBP, DNAH1, ZNF730, CYP24A1, DTHD1, PLA2G7, CXCL6, KCNK13, PRKAR2B, RNF183, EPS8L3, SOAT2, LDLRAD1, CMBL, SLC2A5, SCN11A, MEF2C, RFX4, CD84, SAA2-SAA4, IL12RB1, CKB, ADAP2, ADGRF1, GRM8, NPC1L1, MOGAT3, ALDH3B1, SLA, CDH6, DTL, BCL11A, SACK1A, HBA1, SEMA3D, LTA, DEFA4, FCAMR, ALOXE3, EEF1A2, NECTIN3, RAB26, DEFA3, LTB, ADGRG6, PTK6, KCNIP2, CBFA2T3, VPREB3, TMEM213, KIF20A, TMEM270, ECT2, POU5F2, CERKL, PRSS12, WNK4, DPPA4, ARHGAP25, H2BC15, MMP3, IL4I1, PRSS3, RASAL3, BMP2K, ZBTB32, AGR2, CEACAM1, OVOL2, CD164L2, GIMAP1, EYA1, APOE, PALD1, OLR1, CD1D, GPR18, UGT1A8, CHMP4C, PNOC, MYO1G, NR1D1, CRTAC1, LILRB5, ATM, WIPF1, PRAM1, ABI3, AKAP7, PRKCI, CRIPTO, GLB1L2, PDE7A, LIPA, CSF2RB, PTTG1, GRK3, TBX4, LOXHD1, TSPOAP1, FYB1, P2RX7, CARMIL1, H4C9, C9orf152, ROBO4, PLA2G4C, CALHM3, GPRC5D, MOGAT2, CNTRL, NCMAP, UBE2T, CD300A, SACK1H, CAMK2N1, NRROS, CD33, FPR3, PHLDA2, CNTFR, ANKRD55, EVL, MYL4, TNFRSF4, EFNA3, ARX, CLEC4D, CPA3, STEAP2, RUBCNL, SCIMP, DPEP3, KRT13, SEMA3G, SCUBE1, OCM, NGEF, HVCN1, BCO1, WDR87, ARRDC5, CETP, OR2L13, UBD, RHCG, ZIC5, KISS1, NPBWR1, SMAGP, CD1C, LYPD1, ZC3H12D, ZIK1, HCLS1, BEND5, CXCR2, FOXM1, DHRS11, CD72, PSTPIP1, RASGRP1, TCF21, TMEM45B, CDH17, CYP2C19, CRABP1, SFMBT2, GJC2, PF4V1, TNNT2, FASLG, CAPN8, KEL, PEAK3, FAT3, SLC24A4, KCNK1, ZNF257, C1orf210, RELT, MS4A6E, RNF144B, KLRK1, BTK, HEPHL1, TMEM52B, CFAP97D1, IQGAP3, AICDA, KLRC4, PCDH1, RIPOR3, GNG7, MELK, CLEC1B, ITGA8, C1orf116, LRRC1, GNLY, AMTN, HPDL, TMEM217, FOLR3, PTH1R, IL20RA, HAVCR2, GPX2, NHERF4, SEL1L2, GOLGA8Q, BTC, CHAT, RTBDN, HSD17B6, TGFB3, ITGA3, DOK2, ASPHD1, SLC22A11, MOK, PSCA, PYGB, BFSP2, HLA-DQB2, MAP3K1, FHL2, KIF4A, GFUS, IKZF3, GPR183, BANK1, FCN1, CDKN3, TRIM7, CYP3A4, ELFN2, ICAM1, SLC5A10, RIN1, PTPN7, SERPINB5, NPL, CGB5, DUOX1, CES3, NAPRT, RCOR2, SYNE1, LAT2, PPP1R14D, INTS6L, MS4A7, SYK, AIM2, LCNL1, APOBEC3H, CARD9, NPY5R, CDHR1, MUC6, PIK3CG, RASSF4, MARVELD2, AADAC, HCK, TEX48, MS4A14, CD300E, RAB42, LILRB3, MSR1, SH3TC2, SLC25A45, KCNE3, GDF7, LMAN1L, NABP1, SLAMF1, SCML4, CYP2C18, PGLYRP4, SPTA1, PLEKHG6, SLC9A5, RIPOR2, CHRM4, ZNF804A, P2RY8, DTX1, TINAG, CA14, MBOAT2, ZIC2, GRAMD2A, CLEC3B, ABO, PADI1, RNF166, SMIM5, ACER2, CYRIA, ZNF486, NLRP12, TLCD3B, HMGA1, MEX3A, KIF17, STARD9, SLCO1B3, GNGT2, RTP5, COL4A3, NLRP4, SAP25, CCNP, HBD, HEATR9, LILRA1, SACK1E, FIBCD1, GRAMD1B, COL6A6, ANXA10, TNFRSF8, RAB37, SPINK4, LAMP5, TMEM38A, DNAH3, CHODL, TESPA1, SIRPG, TNFRSF13C, CSMD2, TLR10, ELOVL6, ABCA13, SLFN12L, AHCYL2, ANXA8, PTCRA, TPSAB1, KIF18A, DUSP4, TMT1B, STX11, LRCOL1, TMEM184A, LRRC66, FCGR2B, C6orf132, CHRNE, CGN, PLA2G10, PADI2, TBC1D10C, CDC6, CELF2, PSG5, LYL1, FMNL1, RNASE6, UBASH3A, KRT36, CEBPE, CCDC187, ATP1B1, MISP, SAGE1, AQP5, UTS2, KLRC4-KLRK1, ZPBP2, KIR3DL1, GZMK, LYVE1, CEACAM21, ITGA6, C1orf162, SCIN, OSCAR, SIT1, MUC5B, CD5L, FCRL6, SLCO1B1, FOXJ1, CCR6, HLA-DPB1, AMHR2, MPEG1, IL17RE, TRARG1, LAIR1, ZNF888, TUBB2B, CFHR1, APOB, CLEC7A, IFFO1, SNX10, TP53INP1, WFDC10B, OCIAD2, HS3ST5, AK4, QSOX1, FCER2, NUGGC, LONRF3, EPB42, MEP1B, TDO2, RGS18, CDCP1, SDC1, VAMP1, RGS19, KCNQ5, S1PR3, IL16, IQANK1, GPR174, IRF4, PARVG, AQP6, CREB3L3, NIN, CD4, XK, ANXA2R, SIGLEC11, SLITRK2, BTLA, PNMT, AHNAK2, MCOLN2, GMDS, LIFR, PLA2G4F, SPATA21, NOS1AP, SOWAHD, LILRA4, STIMATE-MUSTN1, ELMO3, H2BC12, STAT4, BCL2L14, CA9, CLCN1, CHRNA4, PRC1, GOLT1A, NEK2, ATP1A4, SCD5, GPSM2, CREG2, TMPRSS3, CHEK1, EMP2, P2RY10, FGD3, IL12A, TM6SF1, CCR7, RENBP, CROCC2, C3AR1, PTPN6, KIR2DL3, TDRD10, TTC22, PAEP, C1orf226, B3GNT3, REG4, ATP7B, APOBEC3A, CLRN3, PPP1R16B, KLHL6, ICAM3, CHIT1, FRMD4A, GRAP, MECOM, THEMIS, SASH3, RCSD1, UBE2C, ACAP1, ART4, C14orf180, CPN2, PIK3CD, SYT13, SLC7A9, CD160, NIBAN3, FCRL2, ZNF418, TCF23, GP9, FCRL5, WFS1, TFF2, CD226, DOCK2, KCNAB2, ZNF560, ZNF727, ITGA4, DNHD1, WT1, TMEM82, BAIAP2, MUC1, TNFRSF9, VMO1, TNFAIP3, CLTB, LAG3, IKZF1, LIPH, PRSS33, ZNF492, HBB, KRT6A, DOK3, PDE1B, CYBB, CCNB1, ERICH2, FXYD4, MYO1F, GSDMC, CDC42BPA, THEMIS2, RNF39, LSR, ZNF831, VTCN1, AKNA, TRIM40, PBK, TUBB1, HMGA2, TLR8, IGSF6, PPP1R1C, FCRL4, KLK6, ZNF208, DDC, OR2W3, IGFLR1, RNF128, APBB1IP, RASGRP3, GPIHBP1, PABPN1L, PIK3AP1, ASAP2, SLC67A1, CIDEA, BAALC, SLC1A5, NCR3, SLC6A8, ZSCAN4, TM4SF5, KRT79, SOX17, PHOSPHO1, GPR17, VENTX, PCDH11X, KAZN, CYP3A5, KCNK10, TPX2, FAM25A, SLITRK6, FGFBP2, ARHGAP30, FLACC1, MASP2, H2BC21, KRT73, CCL5, FOXI2, CAPN5, ASTL, TXLNB, OXER1, SUSD3, CD3E, CNNM1, TRNP1, F12, L1TD1, PERP, AURKA, FNBP1, ARMH1, SLC9A4, GPR31, H2BC11, RIPPLY3, IPCEF1, NOSTRIN, PLEKHA6, MYBPC3, JPH1, LCP1, IL13, CD96, AUNIP, CHRNA5, FADS6, ARHGAP4, LILRA2, PRAP1, SI, KRT72, CORO2A, S100A2, PON3, SYNE3, KBTBD8, CAPN9, SLC4A1, TMEM238, OTOA, CPD, MMP10, FAM9C, PRCD, TNFRSF13B, ANKS4B, FOXD1, NLRC5, CD48, ITK, CYP27A1, GRAPL, SPIC, KIF21B, TNFRSF19, H3C10, KCNJ14, PYY, CHP2, PDE6G, HLA-DMB, GYPE, LAT, HLA-DQA2, CENPF, BAIAP2L1, ITGB2, FGFBP1, SLURP1, ID1, TREM2, SLC4A11, SLAMF6, PKD2L1, SPATA13, RAC2, MCEMP1, NKG7, GOLGA8B, ARHGEF16, NT5DC3, TRPM2, C12orf42, ADGRE1, RSPH1, SEMA4G, VSIG1, PPP1R17, DUOXA1, ANKDD1A, CLEC17A, SPATC1, GLYATL1B, CD52, LILRB2, CD19, MMP1, NEBL, TMEM273, LCP2, ADCY5, ABCG8, CLEC12B, LPXN, SLC16A1, MET, TNFAIP8, ANGPTL6, CPNE5, PLD4, OTX1, TRIM58, HCST, CYTIP, JAK3, GPR88, CD3G, HOXD10, PLXNA2, CD180, PLEKHG7, NMU, TSPAN32, FADS3, ADGRE3, MAP4K1, AANAT, CTSE, SHISAL2A, SPINT2, NQO1, MPIG6B, CXCR4, MFSD2A, APOC3, GCNT3, FGD2, GLIPR1, TIFAB, ECE2, TPSG1, CCL14, ESRP2, KCNE1, LAD1, STAB2, COL19A1, SLC9A2, FAM187B, AKR7A3, CRIP3, RAPGEFL1, TRIM22, AOAH, CD36, THEM6, PLCG2, POU2F2, C19orf38, CR2, SIM2, IL27, CELSR3, PSG9, PAX5, CXCR1, ZNF626, HMOX1, SIGLEC5, IL34, TDRD6, CRHBP, CREB5, NFAM1, DIAPH3, CYSTM1, SLC39A4, LST1, MCU, CST7, PRR15, KCNJ1, GPR45, SLC9A9, CRACR2B, BTNL9, FILIP1L, RASL11B, RHOH, EXPH5, HTR1D, PATL2, PCDH10, SMPD3, ARHGAP45, AFF3, PRRT4, GDPD2, WAS, CEACAM4, ARHGAP9, CD53, CLDN12, OVOL1, PTPRO, HLA-DMA, LRRC31, XDH, ZNF43, MS4A8, EXOC3L1, GPR84, GAD1, CEACAM3, CCDC200, SEMA4D, STK31, SH3RF2, SLPI, RASSF6, IFI30, CD38, STARD10, CD74, MLPH, SPN, FCMR, GRIN2B, MAB21L4, ARHGEF6, ST6GAL1, KRTAP1-1, VASH2, RUNX3, NETO1, NCR1, SIRPD, PRODH, PIP4K2A, PZP, USP44, ODAD1, PTPN22, MIOX, C10orf105, FCRL1, KLRB1, CSMD3, CYP7A1, DCSTAMP, ABHD17C, FUT2, BCAS1, PLIN4, MANSC1, OR52N4, ADA2, AP1S3, VIPR1, C19orf84, EML6, GLYAT, SPDEF, PDLIM3, H2BC18, PLEKHO1, BLK, CD79B, GPSM3, MMP25, AREG, PARP15, CEP85L, C11orf21, GRAP2, NUP62CL, PITPNM3, ABCA12, PLCB2, LILRA6, BTN1A1, AKR1B15, AKR1B10, LRRN2, PADI4, RBP5, FCGR1A, HYAL4, BNIP5, CLCA4, LRRK2, TMEM156, TSGA10IP, CD8A, ZNF578, PSTPIP2, PTPRZ1, TACC2, TMEM131L, SP140, TTLL12, UTS2B, MYBL1, PIK3R6, PON1, TEX101, SBK1, TLR7, ARK2C, ALAS2, SLC12A3, TFF1, GPR35, TOB1, BEND4, MS4A4E, FERMT1, UGT3A2, S100A5, GPR55, SOWAHB, P2RY12, CHI3L1, H1-2, HR, REPS2, NR5A1, ALPI, CKS1B, KLF1, ANXA13, ADAD2, CPAMD8, PRKCB, CXCR5, AKR1C4, ARHGDIB, TUBAL3, TAGAP, DKK4, SH3BGRL2, ACE2, CFAP65, CFAP276, PLCD3, LRP5, SMIM43, TLR1, ZSCAN5B, FSTL3, KLHL23, XKR9, SH2D3C, CIITA, KCNAB1, IL18BP, ADAMTS10, KRT75, C1QA, SELL, PSMA8, C5AR1, CLNK, FABP2, EOMES, STK17B, ALPG, GJB3, FPR1, AQP2, GDPD5, LETM2, GZMA, LINGO3, SLC28A2, ZNF488, PNCK, SIGLEC14, CDH16, VCAM1, CLEC4E, STAB1, CHI3L2, STAC3, FGR, FCRLA, C4BPB, SEZ6L2, ARFGEF3, MMP12, SCEL, MYO1A, KDELR3, PDE11A, DPEP2, CSF1R, CXCL13, EBI3, FOXQ1, TTC24, DOCK11, LEMD1, MMEL1, C12orf71, HAMP, GPR65, ARL14, CLEC12A, RASGRP2, H2BC5, EMILIN2, C2orf92, CXorf65, CDC25C, CD37, ST6GALNAC1, ARMC3, CYFIP2, PPL, KCNT1, TPSB2, C1QC, SH2D1B, MS4A1, FBXO40, C5orf46, TNS4, HNF4A, ERMN, ICA1, TCL1A, IL21R, BCAR3, CD300LF, STX1A, BIN2, SPINK5, ADGRG7, FAM53B, CD300C, NPY1R, ITGAL, BCL2A1, CLEC9A, FOXA1, HBA2, PPP1R36, SLC7A4, HID1, AKAP1, SLC7A11, CYP2W1, TSPAN1, HSF5, AIF1, SLC31A2, ADRA1D, HLA-DRA, AMN, C6orf15, CDCP2, INPP5D, GPR34, F2RL1, AKR1C1, CRX, YPEL1, AHSP, MEFV, UCP2, MYCT1, BAIAP2L2, PPM1K, SGCG, KCP, DOCK8, TMC7, KMO, POC1A, CCL15, ARRB2, GGA2, IRF9, KIR2DL1, ANKRD44, HOXA11, KLF12, EFNA5, MIA, PRDM12, TMC8, EPCAM, C10orf67, IL2RB, IRAG2, HBG2, BTNL2, AOC1, LEFTY2, VAV3, SPI1, POU2AF2, LILRA5, ANKRD33B, ACR, CDC45, MAP3K8, CDH23, CORO1A, S1PR4, KANK3, TFF3, TLR6, IGSF23, UNC45B, CGB3, RAB27B, NLRC4, TBX15, S100A8, LSP1, PLA2G2D, ZNF736, PYHIN1, GPNMB, TP73, SH2D4B, SBSPON, XCL2, H4C8, GTSF1, ATP4B, CCL2, CMTM8, H2AC6, SKA3, DRC1, H3C14, HLA-DOA, VAV1, TJP3, CCR5, PXT1, NAIP, CCL4L2, CCN6, GLIPR2, TLX1, CIMIP2C, NCKAP1L, NCF1, APOBR, SDR16C5, NLRC3, GBP5, TPD52, ZNF671, CR1L, HLA-DPA1, CDK1, CTSW, SAPCD2, LPL, ALDH3A1, ALOX5AP, RGL4, DCDC2, LILRB4, CCR1, IRF8, ZNF589, CCND1, PI3, ENTREP2, SSC4D, MS4A3, SOD2, EAF2, PGLYRP1, DNAH2, HLA-DOB, CRB2, CDS1, OPRL1, DAPP1, OMG, ALKAL2, CDHR2, CAMP, LRTM1, LEP, KLRD1, OIT3, GPCPD1, CCL4, NUAK2, ICOS, GIMAP8, IL10RA, FABP6, PTK2B, ADORA2B, ABCB4, ZNF154, UBQLNL, FCRLB, APOC1, OR52N2, LIPF, ACP5, PRF1, SLC15A3, USH1C, ARL11, DEPDC1B, DRICH1, VSIG2, SGCZ, CKMT1B, KLHL14, CCDC154, IL15, TNNI3, SIGLEC9, CEP55, GAB3, NR2F6, ZAP70, SFN, RXFP4, GZMM, NLRP3, STYK1, LAMA3, APOBEC1, KIAA1549, PLEK, GRTP1, GIMAP7, TREML1, SCN4A, BCL2, HOXA10, TM4SF20, MYEOV, DOK4, CD244, CARD8, SLC47A1, LIMD2, EVI2B, SAMD3, DLX2, MARVELD3, TRIM10, PRELID2, GH1, CYP4F3, AGER, IDO2, UBXN10, BTN2A2, AQP9, TONSL, MPZL2, GCSAM, SHANK3, PWWP3B, PTGDR, SNX20, IL24, SPIRE2, C1QB, SNX22, MUCL3, TRAPPC3L, CCL3, RHBDL1, CD86, GCNT7, SLC7A10, SLFN14, P2RX5, PLK1, PCDHGA1, SPC25, IRX6, STAP1, CEMIP, PHACTR1, HOXC10, BTNL8, GFPT1, HK3, CD300LG, DNASE1L3, PLEKHO2, LPCAT4, CAVIN2, FCGR3B, MMP28, CD79A, GP1BA, CASS4, TRPM1, ATP6V0D2, SCN10A, CALHM6, KIF14, S100A6, DNAH8, ATP2C2, GTSF1L, WDR86, CRYBB1, SLC10A5, GALE, ERBB3, SPAG4, PCDH9, CD300LB, TRAF3IP3, EPHX4, ZG16B, GYPC, LHFPL7, S100A10, TMEM26, PDE2A, RIBC2, SLC26A3, GIMAP5, SSH2, SACK1D, TLR9, S100P, KLRG1, CCR2, ALPP, CBLC, LY9, GALNT5, ITGAD, ANKRD22, CKMT1A, AIF1L, SIRPB2, RBP7, ACKR5, GDF15, COLGALT2, GIMAP4, SHROOM1, CA13, GALNT12, CRTAM, TTC6, GSTO2, PDCD1LG2, PREX1, LGALS12, ERBB4, CD83, SMIM22, CX3CR1, TNF, EVI2A, DMBT1, MPO, MATK, ARHGAP15, ARHGAP28, SPMIP6, TULP2, KIR2DL4, C19orf33, TPO, GFRA2, PIP5K1B, GPRC5C, ITGB4, CCDC88B, LIPN, FLI1, FCER1G, SMTNL1, RUFY4, FES, CDC20B, CR1, UGT8, FRMD1, GAPT, WNT16, FOXA3, EPHA10, NPIPB9, SERPINA9, FUT7, CYTH4, IL20RB
Column: oncotarget-09-24248-s004.xlsx-Supplementary_Table_3-Unnamed_2
Caption: mRNAs (DEMs) were identified between pancreatic adenocarcinoma tissues and matched normal tissues (Supplementary Tables 1–**3**)

Genes (1683): MAL2, HCST, BCL2L14, SCGB3A1, SASH3, MPZL2, STAC3, CCL3L3, SLC15A3, OMG, FCGR1A, CCL4, CEP85L, GCSAM, C1orf226, MLPH, H4C8, CD160, C10orf67, TESPA1, PEAK3, SPIC, RIBC2, MMP25, DNAH3, GIMAP1, ERBB4, CEACAM21, ZNF418, NR1D1, SNX10, LSR, EFNA5, HK3, CHAT, NLRP4, MST1R, QSOX1, H2AC25, CYP24A1, TMPRSS4, TPSG1, SLFN14, NUGGC, PLCD3, KAZN, TFF3, PWWP3B, CYP2W1, SHANK3, NETO1, P2RX7, AHCYL2, NIBAN3, RCOR2, GPX2, SIRPG, BANK1, SLC2A5, CXCR5, KRT6A, LDLRAD1, CGN, CGB3, IL20RA, CD79A, RNF223, SNX20, MYO1G, OR2W3, XDH, NECTIN3, AK4, CLEC4E, ADAD2, LILRB2, BCL2A1, GLYAT, SAMD3, KRT19, ICOS, MUC5AC, PTH1R, TRIM58, ARK2C, MROH6, STEAP1, STK17B, RNF183, UBE2C, TMC7, PRKCB, GRIFIN, KIF21B, MYO1F, TMEM213, ZC3H12D, TGFB3, FES, CD27, OXER1, FCGR3A, ITGAX, CD8A, CXCL6, AKR7A3, RASSF4, LAT, ALPI, MAB21L4, ARHGAP15, SLC5A10, PTX4, CCND1, S100A16, NABP1, KLF5, STK31, PDE6B, BLK, ATP8B4, PRF1, IQGAP3, TDO2, MMP1, FOXJ1, SGCZ, AIM2, CBLC, TMPRSS3, GALNT5, TMEM238, HMOX1, RIPOR3, DSC3, SACK1A, FOXA1, CCDC154, TNFRSF13C, CD38, TBATA, CENPF, SMTNL1, GPR88, VAV3, FASLG, KCNJ10, MYBPC2, CD83, CCDC200, EAF2, KCNK13, EML6, ANKRD33B, KCP, FOXQ1, FCGR2B, C6orf15, FABP2, CD53, SCEL, CDC20B, PSTPIP2, H4C9, IL16, FGFBP2, KCNAB1, GFRA2, STYK1, CFTR, HLA-DOB, ITK, LIPF, CKS2, CLNK, LILRB5, KRT36, MANSC1, IRF9, CGB5, RASAL1, COL19A1, MYBL1, SCN4A, BTN2A2, PLA2G10, GRAP2, FUT2, CDK5R1, PLCB2, ADRA1D, PRC1, GOLGA8Q, GPR31, H1-2, CHEK1, DRC1, SIGLEC10, ARRB2, AQP5, H2BC26, MYEOV, KCNK1, PCDH9, MCU, SPC25, KLRD1, TPX2, GPR18, LAG3, H2BC18, NEBL, TASL, HVCN1, ART4, DOCK8, IFNAR2-IL10RB, EYA1, AP1S3, CAPN9, RAB27B, PIK3R6, CCL14, EBI3, CD22, CPA3, SP5, CSMD3, CD33, KCNQ5, PSMA8, TNFRSF4, SCUBE1, SULT1C3, ZNF736, PTPRC, MEFV, TBX15, PTPN22, MS4A6E, IRAG2, PPP1R36, MS4A8, SLC12A3, TNNI3, SLC7A4, SIGLEC7, FLRT2, HOXA10, ARHGAP25, RAB25, SP140, LRCOL1, MFSD2A, C19orf84, SPATC1, ASPHD1, LGALS12, HMGA1, CHP2, ZNF154, TXK, LYL1, TMEM52B, GLIPR1, NKG7, MATK, ZSCAN4, SMIM22, CD300A, MICAL1, ADGRG6, SLC9A2, BAALC, PHOSPHO1, SEL1L2, ARHGAP32, CARMIL2, CAPN8, EVPL, SKA3, CREG2, NCF2, CLEC1B, LRRC55, CHI3L2, CREB3L3, S100A5, AQP6, CD96, APOBEC3H, ZIK1, IL20RB, RIPPLY3, CPD, NAPRT, STAP1, KLRC4, SIGLEC1, CD69, SAP25, SIGLEC9, S100A6, F12, PDE6G, SMPD3, ZPBP2, TLR8, TLR9, UBE2T, GPR17, CD244, TRPM4, TNFRSF8, CNTRL, CYP2C19, KCNIP2, ALKAL1, CRTAM, RBP7, SIT1, SNX22, SPTA1, GBP5, GPR35, ATP7B, SFMBT2, FOXA3, CNNM1, SLC2A6, LST1, CELF2, TXLNB, GNLY, CHRM4, EREG, DLX2, RELT, CA9, C1QA, RTBDN, PLD4, ABCD2, CLRN3, AICDA, PLA2G4C, CCR1, APOB, ESRP1, OPRL1, KIR2DL4, GFUS, ITGA6, KLK11, C9orf50, FLACC1, C1QB, XKR9, LILRA5, KIF20A, CAMP, NTSR1, CRACR2B, LYPD1, LILRB4, ALKAL2, CAMK2N1, GIMAP8, SEMA4D, PCDHGA1, NOSTRIN, CPN2, TIFAB, P2RX5, MCOLN2, OLR1, LIPH, CSF2RB, APOBEC3A, ICA1, ZNF831, IL1R2, ZNF80, NR5A1, CD86, PPP1R1C, TLR10, AOC1, HPDL, CDCP1, TUBAL3, GNG7, PHLDA2, LRRC1, SERPINB5, MPEG1, MOK, SFN, PADI1, TMEM273, MAP3K1, CCDC88B, TPSB2, HCLS1, OR2L13, SLC6A8, RNF166, KLRC3, PLCG2, MOGAT2, MYCT1, RASGRP4, SMIM32, ITGAD, FADS6, GJB3, MS4A4E, CSF1R, ELMO3, CDHR1, TUBB4A, FCGR3B, PNOC, PLA2G2D, PSCA, CKMT1A, ITGA4, SACK1H, SNTN, RIPOR2, ZNF671, DNAH8, GZMH, NOS1AP, CD226, STAB1, IL2RB, NPL, KIF18A, FAM9C, ITIH5, H3-5, SLC7A10, SIGLEC11, TMEM26, FCRLB, HAMP, PAEP, SYT13, MNDA, LEP, HS3ST5, ARL14, FAM153A, TSGA10IP, SLAMF8, SHH, CDC45, MUC6, LETM2, H2AC6, KLRF1, PSTPIP1, PCDH1, CYP3A5, CFAP65, LAMP5, FABP6, CDH6, NR2F6, CLEC3B, DCDC2, MAP3K8, TJP3, PLIN4, LILRB3, GLIPR2, CKS1B, CALML4, SPATA21, LILRA1, CLTB, SLC31A2, MYBPC3, ERBB3, DHRS11, GTSF1, TPD52, TP53INP1, C1orf210, ADGRE2, ADGRG7, CETP, GAD1, CEACAM3, TNFAIP3, JPH1, CKMT1B, FBXO40, FADS3, HOXA11, LIPN, MMEL1, SACK1E, SH2D1A, CCDC180, CCNB1, UBASH3A, ENTPD8, GPRC5D, ZIC5, BLNK, EVX1, H2BC21, RNF144B, BTN1A1, AJAP1, JAK3, LRP11, LIMD2, ELFN2, ARMH1, PTGES, CD80, DNHD1, IKZF1, CD164L2, PAPLN, ROBO4, FAM178B, KIR2DL3, GIMAP4, PDCD1LG2, C12orf42, CD37, ITGB4, ABCG8, UGT8, ANKLE1, GDPD5, TMEM82, KRT79, ELOVL6, ETS1, STARD10, S100A8, NUP62CL, HSF5, PRRT4, CLEC4D, IRX6, CXCR4, KCNA3, GPR84, ERMN, VAV1, ADAMTS10, DMBT1, IRF6, ITGA8, KRT72, OR52N4, ARHGAP45, PITPNM3, PIK3R5, S1PR4, STEAP2, HCK, TMC8, FOLR3, PPM1K, OR5K2, ENTREP2, SLC1A5, SLITRK2, BIN2, IL34, PVALB, MPO, ITGA3, SMIM5, AHSP, IL7R, TCF21, TPSAB1, GALE, APOC3, LHFPL7, GSTT2B, MS4A3, TMEM45B, STIMATE-MUSTN1, SH3RF2, DOK2, TFF2, SLC9A9, TREML2, RAB42, KCNJ14, SP110, HNF4A, OMP, TLCD1, SLC10A5, MEP1B, SAGE1, ARHGAP28, STAB2, FCER1G, DAPP1, XK, SLURP1, HBD, CD300LB, ACOT11, SOSTDC1, HR, FGFBP1, HTRA4, ICAM3, DNASE1L3, RASSF6, AUNIP, ID1, TRAF1, SIM2, CARD9, PRELID2, DKK4, LAPTM5, FAM25A, OVOL2, SYN3, WFS1, FGD2, NKX6-2, AFF3, WAS, APOBEC1, KLF1, PTCRA, C4orf54, IPCEF1, SSC4D, CDH17, CDH16, IL18BP, PIK3CD, PTK6, SCIMP, DNAJC5B, ANGPTL6, DRICH1, ST6GAL1, LRRC66, ARHGAP9, PCDHB9, ALOX5AP, ADGRE1, RENBP, ANKDD1A, FOXM1, BCL2, POU2AF2, LONRF3, NOX1, HBA1, IGFLR1, GAPT, NLRP12, FHOD1, TRIM10, KCNJ1, SSTR1, DIAPH3, LRRK2, CDHR5, ACSM3, NAIP, HBA2, ANKRD22, ARHGAP4, EXPH5, CRTAC1, COL4A3, KEL, KCNN4, C1QC, LIPE, FGL2, CCNP, PADI4, GYPE, FERMT1, EPHA4, ST6GALNAC1, ADHFE1, PRDM12, FAM78A, GPSM2, TTN, TOB1, C19orf33, RHBDL2, SEZ6L2, SOWAHB, TUBB2B, CSF3R, MELK, SLC7A9, PGAP4, PDE1B, ZG16B, C5orf58, CLEC17A, GIMAP6, OSCAR, OTOA, CFP, AREG, CALHM6, MYH8, HLA-DQA2, GP1BA, BNIP5, KLK6, PRR15, ESRP2, NT5DC3, CDCP2, CXCL13, CCL4L2, IKZF3, PLS1, CD68, ACR, NCKAP1L, TRAF3IP3, ZNF730, HYAL4, RUFY4, FCMR, PYHIN1, CLEC2D, CD19, FILIP1L, FAM53B, PON1, GOLM1, BCAS1, NEURL3, TLR6, SCIN, H2BC15, NCF4, CST7, CARMIL1, ZNF208, TONSL, WT1, P2RX2, FSIP2, CD1D, ASTL, IL27, RNF43, PLEKHA6, CFHR1, GPRC5C, CMKLR1, LTB, CCDC178, SPMIP6, GPR55, TM4SF20, TSPAN32, ABCA12, CYSTM1, AMHR2, ESPN, BAIAP2L2, CD84, YPEL1, PYY, KRT75, FAM187B, MASP2, CLCN1, FRMD1, CMBL, TBX4, TNFSF8, TMEM156, VAMP1, GDF7, P2RY12, GTSF1L, RNF128, OTX1, LILRB1, CNTFR, ABO, SOX17, LRRN4, C9orf152, PLAAT3, SUSD3, HLA-DMA, C3AR1, PRCD, CARD8, AKAP7, PNMT, C1orf116, ANLN, WDR86, APLNR, SYNE1, CRABP1, H3C10, HIF3A, C11orf21, CEACAM1, PRSS33, SERPINA3, RALGPS2, HLA-DMB, ARFGEF3, PPP1R16B, SLC4A1, ADORA2B, SDC1, BEND4, CD48, MMP3, SLC27A2, CD3G, CAPN5, KLRG1, EVI2B, C1QTNF9B, IL13, MMP12, SPDEF, TOX3, FPR1, SLC44A4, TMT1B, MYO1A, MOGAT3, PRAP1, B3GNT3, KBTBD8, DUOXA1, ALPP, DEFA3, NLRC5, NPY1R, CBLN3, FNBP1, TBC1D10C, TRNP1, PDLIM3, TUFT1, AIF1, UGT1A1, PADI2, CD3D, AANAT, FRMD4A, CCR6, EPB42, SLC9A5, DOK3, MUCL3, ACER2, KRT15, LIPA, TDRD10, DOK4, CFAP97D1, GPIHBP1, ALPG, SBSPON, ZNF560, POC1A, NCMAP, TTC22, IDO2, CXCR1, C12orf71, MS4A1, CORO1A, KDELR3, DUOX1, VSIG1, FCRL6, SLA, CMTM8, BCO1, FCRL2, RGL4, LSP1, ATP1B1, CD101, CHMP4C, ATM, LY6D, SLC25A45, CR1, SLITRK6, UBXN10, ZBTB32, IRF8, EVL, DNAH1, ARHGEF16, ARHGDIB, SAMSN1, APOC1, RNASE6, DTL, TNFRSF19, AOAH, RHBDL1, ASPH, TINAG, PABPN1L, AQP2, C10orf90, CYP27A1, C2orf92, CEBPE, CNR2, ABI3, APBB1IP, UGT3A2, PNLDC1, NEU4, PRKCI, CALHM3, HOXA3, PLEKHG7, ANKRD44, ALAS2, NGEF, LMAN1L, VSTM2L, ZAP70, GSTO2, THEMIS, SPDYE4, SMAGP, SPINT2, CLEC12B, CPAMD8, PRSS12, PBK, NPY5R, CES3, CD300LF, ITGAL, TREM2, ZIC2, ABCB4, GAB3, AIF1L, KISS1, PREX1, CAVIN2, GREB1L, ARHGEF6, TLR7, TCF23, PLEK, CHRNE, C1orf162, HLA-DQB2, APOBR, AKR1C1, PSG5, TRIM7, DEFA4, PIP5K1B, TLCD3B, PF4V1, TEX48, RHCG, LILRA4, FPR3, CD3E, LY86, DTHD1, RAC2, PYGB, BTC, H2BC12, BEND5, KLF12, MARVELD2, GNGT2, C5orf46, RASSF2, GLB1L2, CD2, BAIAP2, FUT7, FCN1, CTSW, SCNN1G, PCDH10, PLXNA2, AKNA, PPP2R2C, BTNL9, GMFG, ANXA13, SLC16A6, ZP3, SLC4A11, REELD1, CRB2, UBD, CR2, SLC22A11, TULP2, ACE2, IFI30, SPINK5, BTNL8, CLDN12, SYK, AKAP1, SELL, PXT1, OCM, DDC, CHIT1, EXOC3L1, SPP1, CRIP3, NEK2, SLC11A1, LCP2, VSIG2, AHSG, IGSF23, ACSM5, TRIP13, SEC31B, CSMD2, PDE11A, BCAR3, APOC2, SH2D3C, KIF17, GPNMB, SMIM43, XCL2, H3C14, PAX5, PLEKHG6, GH1, F2RL1, IL15, GYPC, GZMA, CIDEA, VMO1, GGA2, IFFO1, ADRA1A, COL6A6, NHERF4, TTC16, FCRL3, BAIAP2L1, HTR1D, GIMAP7, TBX21, C10orf105, SPI1, ZNF488, RHOH, VILL, LEFTY2, RCSD1, CD300E, KRT73, PILRA, CD36, GRAPL, RETN, IRF4, LEMD1, CYRIA, TMEM255A, LPXN, FOXI2, SRMS, FCRL1, DPPA4, HBB, JAML, SPIRE2, SH3TC2, TMEM270, ESPNL, CLEC7A, MARVELD3, TNS4, HBG2, ZNF43, TNFRSF9, LINGO3, CX3CR1, SPINK4, TTC24, ECE2, OIT3, SLC37A2, SLCO1B3, ANKS4B, TMEM217, ABCA13, FIBCD1, EFNA3, H2BC11, SLC5A1, ZNF727, DENND1C, CROCC2, LILRA6, SAPCD2, PI3, TFF1, OCIAD2, HOXA5, F5, HLA-DPA1, ACKR5, VTCN1, HID1, ANXA10, TMEM184A, IL12RB1, SMAP2, FSTL3, IL21R, PZP, TNF, TM6SF1, FKBP4, GJB5, PRSS3, SLC9A4, CD300LG, AQP7B, GP9, BMF, BACH2, SHISAL2A, EPS8L3, NMU, LRRC31, DOCK10, SACK1D, TMEM131L, PON3, RUNX3, ATP4B, KANK3, GPR45, IQANK1, RASGRP2, EEF1A2, FCRL5, OVOL1, HSPB8, ZNF492, CD1C, STARD9, KRT12, H2BC4, AIPL1, CYBB, TACC2, EPHX4, PTPRO, S100P, TRIM22, LY9, FLT3, PPP1R17, AGR2, THEMIS2, CRYAB, FCAMR, SLAMF1, REG4, SLAMF6, CDHR2, RASAL3, BCL11A, DTX1, FOXD1, DNAJA4, LPL, ADGRE3, NIN, GDPD2, C19orf38, RFX4, GPR34, ANKRD55, ECT2, SPACA4, ICAM1, CBFA2T3, HOXD10, ALDH3A1, CACNG3, SLC28A2, AADAC, CDK1, SCN11A, TSPOAP1, HAVCR2, UTS2B, LYVE1, NRROS, EMILIN2, CEACAM4, POU2AF1, TLR1, PSAPL1, LOC102725191, CD180, EPHA10, CYFIP2, MMP28, SGCG, S100A10, TPO, CXorf65, IL4I1, SERPINA9, IL12A, KIF4A, UNC45B, CCR2, LCNL1, PRR15L, ABHD17C, GLYATL1B, SNAI3, CDC42BPA, H2BC5, CLEC9A, TEX53, SI, TDRD6, ODAD1, NQO1, LRTM1, GSDMC, MBOAT2, KCNAB2, SLPI, KCNT1, MTMR11, PTGDR, CRIPTO, TIGIT, FABP1, CRHBP, USP44, TNFAIP8, L1TD1, GOLT1A, DOCK2, PRAM1, LAMA3, SIRPD, BFSP2, SBK1, ZSCAN5B, LPCAT4, GRAMD1B, NLRC4, FHL2, UTS2, GALNT12, SPATA13, LAIR1, PIP4K2A, DPEP2, MIOX, DOCK11, KIAA1549, NPIPB9, ATG16L2, CD247, ALOXE3, ARRDC5, PLIN2, HEATR9, IL24, CASS4, GFPT1, BTLA, RSPH1, DEPDC1B, STX11, CD79B, TRPM1, GZMK, NLRC3, WNK4, CREB5, UGT1A8, TMEM151A, ZNF257, PLK1, CD52, SLC7A11, P2RY8, CYP7A1, PPP1R14D, RASGRP1, CXCR6, MUC1, S1PR5, EMP2, ADGRF1, EVI2A, ATP2C2, WDR87, LCP1, GCNT7, ARX, MMP10, MPIG6B, FGD3, CHODL, TAGAP, VPREB3, GPSM3, HLA-DOA, PTPN6, CD200R1, MECOM, GPR141, SCML4, CA14, GRAMD2A, SLC24A4, GPCPD1, CEP55, TCL1A, EIF2S3B, TMEM38A, LAT2, MET, PRKAR2B, ETV4, SCN10A, CCL15, VASH2, KLRK1, POU5F2, TSPAN1, MSR1, KCNE3, MISP, SLC26A3, GMDS, GPR65, VIPR1, LAD1, KRTAP1-1, TNMD, REPS2, RAB26, AMTN, GRM8, RASGRP3, CERKL, NLRP3, THEM6, AHNAK2, ZMAT1, GCNT3, TNNT2, ERICH2, SPAG4, SHISA8, ZNF589, ARHGAP30, BTNL2, RASL11B, GRTP1, CHRNA5, PCOLCE2, TREML1, GJC2, CDH23, NPC1L1, PATL2, TTC6, OR52N2, MIA, PGLYRP4, FABP4, HEPHL1, CORO2A, CD300C, SDR16C5, SAA2-SAA4, GPR174, NCR1, A2ML1, C6orf132, UCP2, AMN, UBE2S, SLC47A1, ACAP1, ALDH3B1, CR1L, FCER2, GZMM, MYBPH, CCN6, UBQLNL, MYL4, PKD2L1, TTLL12, PTTG1, WFDC10B, PDE7A, ITGB7, STAT4, ADCY5, LRRN2, SEMA3G, FGR, SSTR5, SYNE3, ZNF676, CD5L, LRRC25, KIR2DL1, CAMK1D, PPL, EPHB3, RGS18, CCL5, SPN, MEX3A, USH1C, SLFN12L, PKP3, TEX101, VWA3B, CKB, CD4, DNAH2, TNFRSF13B, KLRB1, MUC5B, FLI1, NUAK2, GOLGA8B, EPCAM, SLC39A4, STX1A, PTPRZ1, CCDC187, NME8, ATP6V0D2, PHACTR1, CCL2, CYP3A4, SCARF1, BMP2K, ARL11, CLEC4F, INTS6L, S100A2, PSG9, SHROOM1, TM4SF5, ANXA8, HOXC10, LGALS4, CYP4F3, MEF2C, VENTX, CYP2C18, IHH, MUC13, CHI3L1, SH2D4B, TUBB1, TRPM2, GRIN2B, ZNF486, AKR1B15, CLEC12A, KIF14, INPP5D, IL17RE, SEMA4G, TRPV2, CYTIP, C5AR1, RAPGEFL1, GRAP, RUBCNL, CPNE5, NPIPA9, TLX1, PRODH, PALD1, ITGA2B, FOXH1, P2RY13, SLC16A1, LOXHD1, FYB1, TIPE2, RAB37, ASAP2, DCSTAMP, COLGALT2, NCR3, ADRB2, CYTH4, ZNF888, RBP5, ADAP2, PNCK, WDFY4, TRIM40, PLIN1, HEPACAM, CDKN3, FMNL1, SOWAHD, AURKA, KRT13, DUSP4, AGR3, CD72, ANXA2R, CIITA, MAP4K1, GIMAP5, ITGB2, RGS19, SIGLEC8, POU2F2, GPR183, HSD17B6, CIMIP2C, RIN1, PLA2G4F, TRIM15, PDCD1, C14orf180, CCR7, GRK3, PARP15, CDC6, CFAP276, FAT3, AGER, CXCR2, KMO, TRH, VCAM1, CELSR3, FCRLA, MS4A14, PTK2B, RTP5, SIGLEC14, CCL3, IGSF6, LTA, TP73, PIK3AP1, CYP2C9, SPTSSB, FXYD3, TSPAN8, AKR1C4, HLA-DRA, CEMIP, PLAAT2, ADA2, SLCO1B1, ARMC3, FHDC1, SOAT2, GDF15, CLCA4, ACP5, HLA-DPB1, NMUR2, IL10RA, RNF39, APOE, CHRNA4, SH2D1B, CD6, ZNF804A, FCRL4, TFEC, EPHA2, CTSE, FXYD4, IL18RAP, SSH2, PERP, RXFP4, MCEMP1, PLEKHO1, PLA2G7, PCDH11X, ZNF578, AQP9, MS4A7, WIPF1, CDC25C, BTK, KIR3DL1, CDS1, SLC67A1, SEMA3D, PGLYRP1, WNT16, TRAPPC3L, PDE2A, LILRA2, P2RY10, PTPN7, ERN2, DPEP3, TM4SF19, ATP1A4, KLHL6, GGTLC1, SIRPB2, PLEKHO2, PARVG, CRYBB1, HAPLN1, NUP210, CD74, NCF1, EOMES, CCR5, NFAM1, CRX, HMGA2, TYROBP, PIK3CG, C4BPB, TRARG1, CCM2L, SH3BGRL2, LRP5, AKR1B10, NKX2-5, ZNF626, CA13, KLHL14, KCNK10, SCD5, LIFR, KCNE1
Column: oncotarget-09-24248-s004.xlsx-Supplementary_Table_3-Unnamed_3
Caption: mRNAs (DEMs) were identified between pancreatic adenocarcinoma tissues and matched normal tissues (Supplementary Tables 1–**3**)

Paper: PMC5966255
